Paper: PMC12860071
Source: Rummagene, which extracts columns of genes from supplementary tables. Genes are given as human symbols even where the study used another organism, and not in the table's order.

Column: 13287_2025_4887_MOESM1_ESM.docx-0-Genes
Genes (7): ANGPT1, HGF, IDO1, IL6, MMP9, TIMP1, TNFAIP6
